Gene lists read by software from the paper's tables and supplementary files (Rummagene). Names were converted to human gene symbols, whatever the organism studied; row order is not kept.

Genes (26): ACCS ANKEF1 ARAP3 C1orf87 CEP85L COL19A1 DNAH9 ELAPOR1 FAM217B FBXO8 LBX1 LRRC37A MFAP5 MIA2 NID2 NOA1 PACC1 PADI3 PCDHGB6 RUSF1 SCGB3A2 TAFA4 TBC1D9B TFAP2D TLL1 WARS1
Column: PRP2-12-e70034.nxml-TABLE_2-Breast_cancer

Genes (24): BAP1 CRP DNMT3A EEF2 EGFR ERBB3 GSTM2 H2BC4 IL1B JAG1 MLH1 MYC NEK2 PYCARD RAF1 RPL13A RPL27A RPS6KA6 STN1 TFRC TNFSF10 TP63 TP73 TYMS
Column: PRP2-12-e70034.nxml-TABLE_2-Lung_cancer

Genes (28): ACTL9 AKR1B10 ALOX12B ARHGEF10L CACUL1 DMRTA1 FPGS GRID1 GUCY1A1 IFNG JAKMIP2 KLHL27 LRRC47 NQO1 PAIP2 PTGS2 PTPRU SFRP2 SH3TC1 SLC22A9 SLC5A8 TCERG1L TNF TNS4 TYMP ZNF442 ZNF480 ZNF569
Column: PRP2-12-e70034.nxml-TABLE_2-Colorectal_cancer

Genes (29): ALOX5 ARG2 ASZ1 BCAS1 BIRC5 CDKN1B CLDN9 ENPP5 ETV4 ETV5 FOXA1 GSTK1 GSTM1 HAO1 HDAC6 HMOX1 HRAS MMP9 NCOA7 RNF130 RPN2 SERPINB10 SHBG SLC7A1 TGFBR2 TLR4 TMSB4X TOM1L1 ZFP36L2
Column: PRP2-12-e70034.nxml-TABLE_2-Prostate_cancer

Genes (29): ACLY AKR1C2 ANGPTL6 ATM BMPER CCN1 CDCA8 CENPW CLEC4G CYP2C8 FABP5 FAM180A GPX3 HPSE HSD3B2 IGF2BP3 IL2 IRF2 LCAT MPO MRO MYBL2 NNMT PTTG1 PYGL RNF157 TCF19 TGM3 TP53
Column: PRP2-12-e70034.nxml-TABLE_2-Hepatocellular_carcinoma

Genes (28): ACHE ACP1 APOE ATF4 CAV1 CHAT DISC1 DLGAP2 ESR2 GABBR1 GRIA1 GRM4 GRM8 HCRTR1 HDAC2 HSPA1L HTR1A HTR2C MTHFR NCAM1 NCAN NRGN NRXN1 PDE4B SNCB SST TET1 TF
Column: PRP2-12-e70034.nxml-TABLE_2-Schizophrenia

Genes (30): ADCY5 ADRA2A CCL24 CDH7 CMYA5 CPLX1 CSMD2 DUSP1 GABRA6 GAD1 GAL GDNF GRIA1 GRIK3 HCRT HTR2A HTR7 IL18 MAGI2 MAOB MAPT MMP8 MTR NEFM NRG1 PDE4D PRL RELN SOD1 TG
Column: PRP2-12-e70034.nxml-TABLE_2-Anxiety_disorder

Genes (29): ADCY5 AKT1 BCL2 CLOCK DBH DGKB GAP43 GLO1 GNB3 GRIA3 GRIN2A GRPR GSTT1 HSPB3 HTR2C HTR7 MAPK8 NRXN1 OXT PCLO PDE4A REN RNF123 SFRP1 SGCE SOD1 TAC1 VEGFA WFS1
Column: PRP2-12-e70034.nxml-TABLE_2-Neurotic_disorder

Paper: PMC11574662
